Source: Rummagene, which extracts columns of genes from supplementary tables. Genes are given as human symbols even where the study used another organism, and not in the table's order.

Genes (7): CASP3 CASP8 GAPDH TP53 BAX BCL2 CASP9
Column: v1.xml-1-Gene

Paper: PMC13810577
